Paper: PMC11786038
Gene lists read by software from the paper's tables and supplementary files (Rummagene). Names were converted to human gene symbols, whatever the organism studied; row order is not kept.

Column: jcav16p1078s1.xlsx-T1-Table_S1_EMT-related_genes
Genes (1011): DDR1 REPIN1 LYN TP53BP1 ITGA6 CCND2 KDR PCGF2 LOXL3 HSPB2 CEP164 TLR4 NRP1 HIPK2 STAT1 TP53BP2 MAPK14 GIPC2 ANG NME1 ACTL6A ACVR1 ANPEP PLAUR FZD7 PRKCQ PGRMC1 ETV4 ELK3 NUCLEOLIN CXCR4 SLC30A7 ERF CKS2 IL6R STK11 HDAC6 FSHR VEGFA ALAD ITGA2 S100A9 TIMP1 ROS1 DAB2 ZNF746 MACC1 LGALS1 CCNG2 IL27 WWOX AXIN1 CUL4A FOXO4 HOXA10 PROKR1 CD63 MUC2 IKBKG KLF17 CDKL2 MMP8 SPDEF HSP90AA1 BSG ARHGEF12 EZH2 CCNDBP1 DNAJB6 TGFBR2 ALDH1A1 FBXO11 AHR HDAC4 FOXC1 FN1 AJUBA MUC1 LGR4 KLF6 FLNA VHL MSX2 MGLL PTPN11 LASP1 PCSK1 FSCN2 DYRK2 SPRR2A JAK2 CXCL13 ONECUT2 BBC3 MICALL2 LETMD1 FOXP2 TGFB2 WNT3A EIF4G1 SCEL MLLT3 HDGF SMAD9 EPO DICER1 NMI PRKCI OCLN JAG2 BRD7 KDM3A GOLPH3 NCSTN HK2 CD24 CLDN1 CEACAM1 FOXM1 NF1 HPSE ELK1 SALL1 PDCD1 CCL5 ANXA5 MCRIP1 TP53INP1 F2 FBXO45 CCL19 RHOB PEG10 ESR2 SPRY2 S100A4 NOX1 RAF1 SPOCK1 HMGA2 TFCP2 EFNB2 CXCL14 CCN6 IL17RD PPM1D IGFBP3 NFKB1 MAPK1 PIM2 GNA13 RACK1 SKIL MMP14 CCR9 PRKCE S100A8 LIN28A FMR1 RUNX1 BCL2L1 GDF15 CRYAB LOXL2 CLK2 ST14 VIM CTNNB1 PTGS2 PRRX2 MZF1 FLT1 MAP4K4 CDH1 PITPNM3 JUNB ASCL1 SKP1 PEBP4 ZEB2 ZFYVE9 TBXT JARID2 AQP9 MRTFB CDK5 HGF ITCH MYC CXCL5 MST1R MAP3K3 AGTR1 FOXQ1 FOXN3 EGR1 FBLN1 SIM2 MITF WWTR1 PLXND1 TRIM28 PRKCA TBK1 FOXO3 NTN4 TM4SF5 MTA1 RNH1 BIRC2 HOXA13 TNS1 GPI CTNNBIP1 SUFU RAB22A GLRX GRHL2 IRS2 MMP19 SENP1 TNC BTRC SERPINF1 NDRG1 MTA3 CXCL16 PROP1 PITPNM1 EPHB2 GRN CRMP1 HIF1A CDC42 TGFA EIF2AK3 TIAM1 CTNND1 CARD10 LGALS3 EIF4E KIT CD44 NR4A1 SKP2 TACC3 FSTL1 USP22 FLOT2 KDM1A RHOG RASA1 CDH5 NR5A2 ANGPTL4 TCF7 MRC2 TIPE2 STAT3 CCND1 WNT5B GEMIN2 INPP4B MEF2D PDGFB TRIM11 ZNF143 LRP6 BMP6 HSF1 IGF1R CD274 MSI2 ERG MYCN CEACAM5 VGLL4 NKX6-1 CAMK1D FZD2 MAPK3 MMP13 PRSS8 MDM4 TPBG RPS6KB1 CD82 TGFB1I1 CTBP1 ANXA2 PDCD4 IMP3 NFKBIA PPARGC1A BCL2 PIN1 CDH13 BOP1 TNFSF15 L1CAM SDC2 TYRO3 AKT2 SUZ12 HSPA5 NFIC SLC2A1 ELSPBP1 CAPZA1 PRKAA1 CUX1 TYMS CBLB EEF1D ESRRB IL18 SEMA7A IRF6 KLF4 ARHGEF2 KLK6 F3 ELL3 PLAGL2 SEMA3E LAMA5 SPP1 SEMA4A NR1H3 NEUROG3 BRD4 FERMT2 GATA1 CPEB1 PROM1 ING4 ELAVL1 USP9X KRAS HTN1 KDM4B TERT RASSF1 EIF2S1 PRMT1 FOXA1 EGFR SOX4 ACTA2 LGALS9 MYD88 TIMP2 SOD2 TSC2 NTN1 CXCR2 PEBP1 PGF KAT8 RUNX2 VCP AJAP1 LMNB1 ARRB1 KAT2B G3BP1 GLO1 PROX1 PIK3R1 AFAP1L2 SMAD2 SLIT3 RHOC COL8A1 CCN2 LAMC2 KDM5A TLE1 PARD6A IL22 EGF ADIPOQ EMP3 PPARG TSC1 SP1 PTP4A3 MDM2 FGF9 PSTPIP1 MYBL2 NANOG TWIST2 TEAD1 ANXA1 SMC3 TUFM PAK5 CDKN2A WNT11 TLE4 ZEB1 CCNA2 EPHB3 SERPINB4 CCR7 AGER ROCK2 CCR6 GJB1 ADM PTPN6 MGAT3 HOXB13 PARD3 SETD7 LRG1 SHH IDH2 KRT18 RELA UBE3C MTOR OLA1 EED SIRT3 HDAC8 HOXD9 PPP1R8 PDE4A DCLK1 HMOX1 PSME3 CCL2 HOOK1 CYP1B1 HMGB1 ERN1 BMP4 CCL20 NRP2 CD151 LIF SOX5 OSM CCN5 FOXO1 C5AR1 XBP1 MRTFA RAC1 SFRP2 SMAD4 ACTG2 ETS2 CDH2 MMP2 SPOP CDH11 PIK3CA FGF1 NODAL TUFT1 DDX5 IL1B ITGB6 EDNRA TGFB3 CDK3 GRIN1 EP300 KLF5 RBFOX3 MAD2L2 FGF19 HAND1 HIP1 CCN1 ITGA3 ART1 MYL2 ITGB3 ZNF217 HSPB1 CSPG4 ID2 TNFSF11 GOLGA2 PTPN14 PKP3 NOTCH2 TCF21 FOXC2 PTPRZ1 FCN2 FRAT1 MSN IL4 BAG3 TGFB1 SNAI1 LMNA FHL2 TXN2 GATA3 CDKN1B UCP2 RGS3 FKBP5 VASH2 GOLM1 TMPRSS4 WNT6 ID1 HINT2 RBP2 CERS6 MAP2K1 PDGFD FBP1 FAM3C ESR1 CYB5R1 SCUBE3 SERPINI1 SCUBE2 SON AGR2 PTN SCIN EXOC4 EPAS1 MMP1 FURIN IGSF8 STC2 LIMA1 POPDC1 PAK4 RGCC PCDH9 ISG15 KL MMD ADAM10 AXL CXCL12 FGF2 LRRFIP1 FOSL1 CLDN4 DVL2 MTDH KDM5B CMTM8 TRIM37 TWIST1 MMP9 YBX1 JAK3 SFTPC SMAD3 KRT17 STK33 S100A6 HDAC2 EXOC7 PLS3 PBX3 FOXN1 TUG1 HAVCR2 S100P TXNIP RAB43 MTUS1 CXCL8 BMI1 PRDX1 YY1 TIMELESS HDAC1 CTHRC1 LTBP1 GAB2 CCL21 SIN3A CXCL9 NHERF1 CREB1 EPB41L3 EPHA4 ZFP36 GAPDH MAGEC2 NANOGP8 TCF4 ADAM12 BRMS1 MBD3 STIM1 EIF5A2 PAK1 SOX2 H2AZ1 FOXR2 NES EPHA2 LGR5 PTX3 FBXW7 WNT5A EHMT2 VCAN NOTCH4 TGM2 GLI2 LOX IGFBP7 TNFRSF11A AKTIP ATM CSF2 JUN HPGD BHLHE40 NLRP3 HAS2 FBLN5 ZMYND8 NAMPT BRCA1 TRIM62 F2RL2 CD14 EPHA8 UCHL3 TP53 TRPM8 ST8SIA1 HRG PARP1 SKI SERPINE1 HDAC9 SRI CYP4Z1 FHL1 RNF8 SLC39A6 MYB CLDN7 BRF2 IRF8 BIRC5 ROCK1 HNRNPAB HMGB3 FOXA2 CBY1 BATF2 ZBTB33 ATXN1 MAP3K7 SIAH1 ENG PLAC8 BRAF FOXJ2 VSNL1 RDX ROR1 NREP LCN2 SNAI2 ENO1 ESRP2 PFN2 RASAL2 SDC1 VDR MED28 MARVELD3 MICA SATB2 IL6 EIF3I CNTN1 STAT5A IRS1 HS6ST2 LHX2 E2F1 KCNH1 SOX3 SEMA4C KCNN4 UHRF2 MICAL2 DAPK1 IGF1 MAP3K4 POSTN TBX20 APBB1 PHLDA1 TIMP3 MAPK7 PTK2 SMAD7 ZYX VTN IRGM PAQR3 TRPS1 CYP3A5 RHOA KHDRBS1 DDR2 GSK3A NR2F2 CRP SIAH2 ITGB1 CDX2 CYP7B1 CCR2 UHRF1 NOTCH3 TP73 OPRM1 ACTN4 ACKR4 UIMC1 LIMS1 SPHK1 GLIPR2 NR2C2 KLF8 EDN1 ESRP1 TP63 SPZ1 NKX3-2 ITGB4 STIM2 ALDOB CRKL KIF5B MMP7 PEAK1 TNF MAGED1 PKD1 LATS1 ECT2 PDGFRB BMP7 CEBPB TRIM33 CAVIN1 NR1I2 RORC YWHAG PAWR EHD1 ABCG2 CCL25 EML4 HNF4A TFDP3 CCL3 POU5F1 GATA6 SPRY1 CEBPA DLX2 AQP5 LAMA1 EZR RPL22L1 GLI1 EPS8 GLS CIP2A FUT4 NEDD4L ALX4 F2R NOTCH1 SIRT1 HDAC5 PBXIP1 SIX1 SETDB1 PIK3R3 TGFBR1 MAPK8 CCL22 ETV1 SHC1 EGFL7 GREM1 IDH1 LEF1 FHOD1 CEACAM6 RB1 PAX2 PTPA NFIL3 ADAM17 CUL3 CIRBP LYPD3 HS3ST3B1 KRT7 ETS1 DNMT3B TNXB HOXB9 CEMIP MDK PADI4 KRT8 IFT88 CD36 ABCC3 TXN GLS2 FST RUNX3 PAG1 FERMT1 P2RY2 H2AX IL11 VANGL1 SQSTM1 ASCL2 QKI SOCS3 FOXK2 CSNK2B HIC1 TGFBR3 SALL4 SPARC NCOA3 THBD TBL1XR1 MCAM FASN GJB2 STAT5B PHLDA2 SRF DAB2IP MMP11 GPC3 AKT1 CAPNS1 KDM6B CTSL TEAD2 ROR2 PRRX1 TRIM16 SOX9 KRT19 PRKAA2 DKK1 OVOL2 GKN2 TNFSF10 CCL18 CRK MET ABCB1 NUMB CFTR EPCAM ERBB2 RBM8A FAS POMC NTRK3 PCMT1 PLA2G4A PTP4A2 FSCN1 LRIG1 AURKA DNMT1 CRIPTO STK26 BDNF NTRK2 AQP3 S100A2 MARVELD1 TBX2 MMP3 SMC1A EGLN3 IL17A TET3 ILK BCL6 TBX3 IL23A MSLN BTBD7 GSN PTEN PDCD6IP AR CAV1 MUC16 PTHLH SNW1 PCBP1 SOX17 GMNN YPEL3 SENP2 TRPC5 CBR1 XRN2 CCR5 TET1 CTSZ NUCB2 TJP1 FGFR1 AXIN2 ITGA5 KDM6A NOG NUBPL MCL1 HSPA4 SRC PRUNE1 TAB1 TCF3 CX3CL1 ATP5MK CDK14 EIF5A GPR32 HOXA9 CRIM1 ERBIN HBEGF UBR5 ARMC8 CDKN1A CLU NUAK1 NDRG2 GSK3B YAP1 EHD2 RNF111 YWHAZ VWCE GH1 SREBF1 F11R HOXB7 VSIG4 WNT1 WT1 ALK KMT5A EFEMP1 MUC4 JAG1 EPB41L5 LEFTY1 POGLUT1 NANOS3 AMHR2 ST6GAL1 HDAC3 ESRRA AGO2 NPPA TNFSF12 ERRFI1 CSK FGFR2 LEP MTHFD2 DLX4 SCRIB PDPN BMP2 SMURF2 DKK3 SATB1 HES1 COL8A2 ELF5 TRAP1 CA9 WASF3 TLN1 CREBBP HRAS

Column: jcav16p1078s1.xlsx-T2-Table_S2_Anoikis-related_genes
Genes (752): IGFBP3 ANGPTL2 MAPK8 BCL2L11 CASP10 ITGA3 STK11 SOD2 PPP2R2A GSK3B FGFR1 RHOG CXCR1 MAP3K7 SP1 NDN GSTP1 OGT EEF1A2 NRAS LTB4R2 CDH2 EDAR SKI CEACAM3 CCND1 PPP2R1A TMEM43 NCOA3 SIRPA PTGS2 TPP2 MAOA PAK4 INHBB PPM1F DUSP19 SRSF3 CALR SNCG SETD2 IRX1 PIN1 CD274 PDCD6IP FBLN7 ATF2 CEMIP CRYAB MAP3K1 AKT1 BUB1 MAP3K14 IRF6 SSX1 CAV1 PRKAA2 UCHL1 PTPN1 HGF PPARG ACTG1 MTOR GSN CTTN RIPK1 TRIM16 MYO5A PIK3R2 RARA BMP2 MRTFA PDPK1 PCNA BDNF ITGA4 FGF1 PLA2G1B KLF4 FASN NOS2 SALL4 LAMA1 HOXB13 AFP LGALS3 MPO SCD PPP2R2D CCN1 ATF4 C5AR1 PECAM1 CCT5 CXCL1 PRKCQ NTRK2 ROCK2 EPHA2 CASP8 OLFM3 MMP8 CLPTM1 NNT SHC1 CEACAM5 EIF4EBP1 XAF1 ACTB CAT IL3 SIX1 CHEK2 FOXA1 BMP6 IDH1 VCL MERTK FER SNAI1 HMGA1 VSNL1 BRCA1 IL4 TGFBR3 WT1 MAPK1 TNFRSF12A RACGAP1 IGF1R VPS37A CSPG4 CYCS BCL2 LTF PBK LIF EP300 FAS MID1 PF4 PTHLH SPTA1 EDNRB ACTN4 CEACAM6 NGFR CDC42 PIK3CG ITPRIP CTNNBIP1 PTPA CSF1R UBR4 PIK3CA GRN DGAT2 RBL2 ALDH1A1 ID4 THBS1 HDAC6 KRT15 IGFBP5 CASP6 EI24 PTRH2 RPS6KA1 XIAP IL10 LAMB3 OCLN MCF2 CDX2 NGF DAPK2 IGF2BP3 HOXA10 BMI1 MYH9 STAT1 PTPN3 F10 TFDP1 MAPK14 NR4A1 YWHAZ NOTCH4 ERBB2 FOXC2 FGF2 TJP1 ITGB4 GDF2 IKBKG MUC4 NOTCH3 TGFBR2 ITGA6 ADAM12 PIMREG ZBTB7A EEF1A1 ARHGDIA USP9X TIAM1 AGK ITGB1 CCR7 KDM3A CCDC178 CYP3A4 TLN2 F3 CXCL12 BNIP3L NKX3-1 CPEB2 MAPK11 SERPINB5 SIRT1 TPM1 FADD ILK LPAR1 WWP1 KRT14 EGF EIF2AK3 BLTP2 BMPR2 RALGDS NR4A3 CDC25C TSC2 ONECUT1 TGFB1 HMOX1 ITGA5 ROCK1 PRDM1 NUDT1 FRZB RAB27B EDNRA ITGB5 ADCY10 TP63 NMU VIM CASP3 VTN TGFB2 GLI2 CDH3 PTPN11 DAPK1 DLG1 PIK3R1 ATP6V1F PRKCA MAPK3 RB1 NDRG1 FASLG LTA SMPD1 HIF1A IGF2 MAP3K8 WNT5A MAPK10 COL4A2 CDH5 MAP2K2 PDGFRA TNFRSF10B CTNND1 KHDRBS3 CRIPTO KIF18A MMP2 PRKD1 TNFRSF1A MAP2K3 ADGRG1 PRKACA HRC DLK1 TNC BCL10 CD63 SERPINE1 CXCL14 TRIM50 RHOC GLI1 PPP2R5A TCF7L2 BCL2L15 F9 SFN INSR EZR PLAT ZEB2 DNMT1 CLDN1 GKN1 ME1 CEACAM1 ITGB1BP1 S1PR1 SPOP TBX3 TNFSF10 S100A11 QSOX1 CDKN2A CXADR PYCARD MCAM NAT1 CMA1 KDR SMAD1 ANXA2 BRD4 KITLG SKP2 SPIB NKX2-1 ETV4 RPS6KA3 CHI3L1 CASP7 MMP11 TRIM28 PCMT1 LAMC1 RAC1 VTCN1 PAK6 BLNK IRS1 HAVCR2 CTBP1 WNT2 GALNT4 SLC2A2 HTRA3 TRIM62 CASP9 PLK4 MST1R SESN3 CHUK ACP1 CEACAM4 VSTM2L ARHGEF7 PTPN12 SLPI PHB1 GRB2 SMAD7 TGFBR1 BAG4 ZG16B EDA2R SERPINB1 SEMA7A LAMC2 LAMA3 CLIC4 CDK1 PIK3C2B PDCD4 ITGB3 MET CEBPB ID2 RHOB EZH2 SYDE1 PIP5K1C KL PTK2 NUMBL PON2 COL17A1 ITGAV ICAM1 FOXP1 SMARCE1 HTRA1 DYNLL2 IGF1 PRKCI USP11 RAC3 TRAF2 HIP1R NR4A2 CXCR4 UBE2C S100A8 CSF1 PIK3R3 ZKSCAN3 BID PML JAG1 MMP13 GZMB WDR5 ABL1 TWIST1 ELK1 IFI27 NOTCH1 KRT18 PRDX4 SMAD3 ROR1 CDH1 KIF14 CSNK2A1 HSP90B1 BST2 CBL SRGN GRHL2 LAMB1 ABHD2 SDCBP BRCA2 ETV7 GRSF1 COL13A1 NTRK3 SNAI2 BRAF IL6 CBS TGM1 ADAMTSL1 MTA1 TF HSPA1A EPO LPCAT1 BIN1 CSF3 PAK3 ATP2A3 SRPX2 PXN NFKB1 VEGFA MIA BCL2L2 OAS2 PTK6 STRN4 CCL5 SERPINA1 CAST LAMA5 CAPNS1 RACK1 IL2 EEF2K ARVCF PLG RAB5A SOX9 RAF1 LGALS1 BAG1 HSPB1 BNIP3 MTDH CENPF ISM1 SESN2 TNF ZEB1 ADH5 MAD2L1 LCK IL1RAP MAP2K4 ARHGEF28 TET2 CARD10 SH3GLB1 PRG2 IKZF3 CRYBA1 STK38 ZNF32 CDK11B NOS3 SATB1 BSG CAMTA1 TIMP1 LYPD1 ARHGDIB UBE2S MST1 PRDX1 CD24 CCN6 CCN2 MMP9 BST1 EGFR BIRC2 NTRK1 TP73 PLAU IL1B ADIPOQ TFF3 ANKRD13C ITGB2 HK2 TUBB3 AKT2 TRIM31 XRCC5 LEF1 SKP1 CSF2 NTF4 E2F1 IVL IL1A RBP1 LATS2 BUB3 IL11 L1CAM NFE2L2 EPHB6 MDK MAVS GLUD1 RBFOX2 PITPNC1 STAT3 BCL2L1 BAK1 CFLAR SLCO1B3 PDK4 SIK2 ENDOG CDKN1B MAP1LC3A PRP4K RAB27A PPP1R13B CDK2 GLO1 ABHD4 LATS1 GNE SS18 CDCP1 CTNNA1 DUSP4 TSG101 MNX1 PRKAA1 YWHAE DFFA HRAS TRIP12 BMP7 CLPTM1L BAD MGAT5 CSK PAK2 TLN1 PLAUR NTF3 BMF RHOA SPP1 MMP7 ELANE KRT17 APOBEC3G KRT10 INS PHLDA1 STX2 RAD9A CD44 ESR2 RAB25 RHOD COPS5 SH2B3 CTNNB1 PARP1 AR SPHK1 RANBP9 MEGF11 HOXA9 PAK1 ZNF304 CDKN3 SGK1 LMO3 BIRC5 SMAD4 MUC1 EFHD2 ETS1 WWTR1 PRNP CDKN1A XDH PDGFRB KLF12 MMP3 ITGA8 CDK11A DOC2B S100A9 CRABP2 TFAP2C DAP3 FBLIM1 ATP6V1H SDC4 MSLN CEACAM8 AFAP1L1 JUN THY1 MDM2 MCL1 FLNA PTK2B CPT1A SIRT3 BTRC CD99 PIK3CB EGFL7 CASP2 S100A4 CD151 KLF5 CLDN18 IQGAP1 UBAP2 CCAR2 MOB2 LRP1 TLE1 TP53I11 SLC39A6 RELA PPP2CA NFKB2 FOSL1 AKT3 CXCL8 HMCN1 DIABLO RET NME1 SBSN SRC CCDC80 FN1 EDIL3 SESN1 SNAI3 HTRA2 IFI6 IKBKE SCRIB FOXO3 BCAR1 IFNG ATOH8 MYBBP1A ANGPTL4 NRP1 FYN DOK2 PLK1 LGALS8 SIK1 JUP PRPF8 TP53 TLE5 CD36 ANXA5 VASH1 BRMS1 PDK1 SORT1 PDGFB PHLDA2 CLU CLDN6 KEAP1 SPINK1 EHMT2 BMP4 ITGA2 WIPF1 KRAS PTEN RPS6KB1 IL17A RAP1A GATA6 NOX4 IGBP1 CASP14 ERBB4 MYC NQO1 BIRC3 MAP2K1 S100A7 ELAVL1 DOCK1 SNX1 S100A10 LDHA TLR3 BAX YAP1 SMARCB1 SLC2A1 TAGLN SIRT6 RHOQ SFRP1

Column: jcav16p1078s1.xlsx-T3-Table_S3_Gene_Primer_Sequences
Genes (9): SERPINE1 GAPDH SKP2 MMP11 CRYAB MUC4 TP53 CD24 PRKAA2

Column: jcav16p1078s1.xlsx-T4-Table_S4_Differential_expression_analysis_of_AERGs_in_gastric_normal_tissues_and_gastric_cancer_tissues
Genes (119): LAMC2 BDNF KRAS SLC2A1 NOTCH4 MTDH LIF LEF1 CXCL12 SRC ETS1 CARD10 CEACAM6 HK2 CXCL8 TRIM28 SEMA7A WNT5A CRYAB IL4 NOTCH3 GSN ITGB4 EPO KLF4 SERPINE1 FOXC2 NME1 SALL4 PARP1 MMP11 TGFB2 CD36 HOXA9 MMP8 HGF DNMT1 CLDN1 MDM2 BMP4 GRHL2 ADAM12 CDX2 PDGFRB STAT1 LAMA1 CDKN2A CSF2 SPHK1 IL11 IGFBP3 SKP2 VEGFA ITGA3 HOXA10 MUC4 EHMT2 PAK4 GLI1 KDR FASN KRT18 CCND1 EZH2 PRKAA1 CD274 CTNNB1 SLC39A6 PTK2 MMP9 HAVCR2 MST1R MMP13 SIX1 OCLN PRKCI PLAUR ADIPOQ CEMIP IGF1R SOX9 MSLN PRKAA2 SOD2 MMP7 BCL2L1 MUC1 CEACAM5 TGFBR3 BRCA1 MET PDGFB SNAI1 CD44 ITGA2 MMP3 TP53 E2F1 ERBB2 ITGA6 HOXB13 HIF1A MDK NRP1 KRT17 AR RB1 ETV4 FGF2 ELK1 TIMP1 BRMS1 SPP1 PHLDA2 SCRIB BIRC5 WT1 C5AR1 CD24

Column: jcav16p1078s1.xlsx-T5-Table_S5_Univariate_Cox_regression_analysis_of_differentially_expressed_AERGs
Genes (36): PDGFB GSN SKP2 IGFBP3 IGF1R EZH2 WNT5A TP53 LEF1 CD36 PRKAA2 MUC4 CLDN1 CD274 KRT17 NOTCH3 CRYAB AR STAT1 LAMC2 ITGA3 NRP1 TGFB2 FOXC2 MMP11 CD24 FGF2 TIMP1 CXCL12 SERPINE1 HOXA9 DNMT1 BRCA1 MMP7 PDGFRB NOTCH4

Column: jcav16p1078s1.xlsx-T7-Table_S7_Differential_gene_expression_analysis_between_cluster_1_and_cluster_2
Genes (240): FSCN1 MATN3 ERBB2 SERPINA1 TAGLN FSTL3 WNT5A LYPD3 THBS2 COL6A2 CNN1 HTRA3 PDPN HES4 COL8A1 CST2 COMP SCRN1 SULF1 PHLDA3 LEMD1 TGFA PLAT TNFAIP6 SPRR1A WNT10A JUP NOX4 PTK7 MXRA5 TNFRSF21 PPL S100A9 ITGB6 KRT19 IER5L POSTN CITED4 GAS1 CD248 THY1 LAMC2 GPRC5A KRT23 SERPINB5 LAMA3 S100A4 OLFML2B EDN1 COL10A1 EPHA2 SHISA2 NKD2 MUC16 COL12A1 MFGE8 DPYSL3 EMP1 RARRES1 GALNT5 SPRR3 SLC16A3 C6orf15 PHACTR3 VCAN TRIM29 KRT80 COL1A1 RAB31 TM4SF1 PTGS2 MSLN FNDC1 DKK1 CXCL6 ADAMTS2 REG1A GREM1 DSG3 SULF2 TGFBI NNMT RARRES2 MFAP5 A4GALT GRP COL3A1 MYEOV PLAUR TNC GABRP CDA MUC20 MXRA8 ITGA3 SACK1A LOX WNT7B GNA15 ACTA2 TGM2 DCN LIF AEBP1 PTGES AQP5 FOXC1 ACTG2 SPP1 COL6A3 MMP1 COL1A2 SLC4A11 TCN1 CHST4 SPON2 RHOD THBS1 KLK10 KLK11 SRPX2 CRABP2 LRRC15 GPC1 SERPINB2 CST1 VASN SLC6A14 TNFRSF12A CCL25 IER3 PI3 KRT15 PHLDA1 TIMP2 LUM ECM1 CLIC3 APOD KLK7 SCARF2 HKDC1 COL5A2 CEACAM7 COL5A1 CDH3 SPARC HOPX CLDN2 TM4SF4 S100A16 PLAU LAMB3 CST6 SPHK1 CEACAM6 RAB34 CLCF1 OTC LYPD2 CDH11 PRSS22 REG3A PRRX2 GFPT2 MYH11 PIGR S100A8 OLR1 SERPINH1 ANGPTL2 PCOLCE MMP7 TMEM158 ANTXR1 SPRR2A CXCL1 SERPINB3 COL11A1 COL7A1 F3 LY6D ISLR CTHRC1 FAP S100A3 KRT6B COL6A1 BGN VTCN1 ITGA2 SLC2A1 KRT17 NOTCH3 KRT16 SFRP2 SFRP4 COL18A1 MMP11 NMU SLPI FBLN2 FOSL1 IGFBP3 TACSTD2 MALL RNF39 ITGA11 KLK6 PDGFRB PRRX1 CTSK LRRC32 CAV2 MMP2 MMP14 LAMA5 DHRS9 DEFB1 KRT7 CEACAM5 ANXA8 SPRR1B CLDN1 LOXL4 GJB3 PHLDA2 ARHGAP23 UNC13D FGFBP1 SPOCK1 SCEL SERPINE1 ANXA1 PMEPA1 VGLL1 CERCAM EPDR1 KRT6A MFAP2

Column: jcav16p1078s1.xlsx-T11-Table_S11_Multivariate_Cox_regression_analysis_to_determine_model_genes_and_coefficients
Genes (8): CD24 TP53 MUC4 SERPINE1 SKP2 MMP11 CRYAB PRKAA2
